Paper: PMC13704990
Gene lists read by software from the paper's tables and supplementary files (Rummagene). Names were converted to human gene symbols, whatever the organism studied; row order is not kept.

Column: v1.xml-Table_2-Gene
Genes (15): ALMS1, BBS10, BBS5, CHM, COL11A1, CWC27, MT-ATP6, MT-ND6, NYX, PROM1, PRPF31, RP2, RPGR, TRPM1, TTLL5
